Paper: PMC11133894
Source: Rummagene, which extracts columns of genes from supplementary tables. Genes are given as human symbols even where the study used another organism, and not in the table's order.

Column: mmc2.xlsx-Sheet1-Autophagy
Genes (115): ABCE1 AMBRA1 ARFIP2 ATAD3A ATG12 ATG13 ATG14 ATG4A ATG4B ATG4D ATG5 ATG7 ATG9A BCAS3 BCL2L1 BCL2L13 BECN1 BNIP3 BNIP3L CALCOCO2 CERS1 CHUK CISD1 CLEC16A CNOT4 CSNK2A1 CSNK2A2 CSNK2B DNM1L FANCC FBXO7 FIS1 FKBP8 FUNDC1 GABARAP GABARAPL2 GBA1 HDAC6 HTRA2 HUWE1 IMMT LRBA LRPPRC LRRK2 MAP1LC3A MAP1LC3B MAP1LC3B2 MAP1LC3C MAP2K1 MAP2K2 MAPK14 MDH1 MFF MFN1 MFN2 MON1A MTARC2 MTERF3 MTX1 MUL1 OGT OPA1 OPTN PELO PGAM5 PHAF1 PHB1 PHB2 PINK1 PRKAA1 PRKN PTRH2 RAB7A RHOT1 RIMOC1 RNF41 RPS27A SAMM50 SIRT1 SLC25A4 SLC25A5 SNCA SPATA33 SQSTM1 SRC STK4 TAFAZZIN TBK1 TDRKH TIGAR TOMM20 TOMM22 TOMM40 TOMM5 TOMM6 TOMM7 TOMM70 TP53 TRIM27 TUFM UBA52 UBB UBC UBE2L3 ULK1 USP15 USP30 VCP VDAC1 VDAC2 VDAC3 VPS13C VPS13D WDR26 WIPI1

Column: mmc2.xlsx-Sheet1-Ferroptosis
Genes (58): ACSL1 ACSL3 ACSL4 AIFM2 AKR1C1 AKR1C2 AKR1C3 ALOX15 ATF4 ATG5 ATG7 BECN1 CBS CISD1 CP FBXW7 FDFT1 FTH1 FTL FTMT GCH1 GCLC GPX4 HMOX1 HSPB1 IREB2 KEAP1 LCN2 LPCAT3 MAP1LC3A MAP1LC3B MAP1LC3C NCOA4 NFE2L2 NOX4 OTUB1 PARK7 PCBP1 PCBP2 PLXNB2 POR PRNP SAT1 SLC1A5 SLC39A7 SLC3A2 SLC40A1 SLC7A11 STEAP3 TF TFRC TMEM164 TP53 TRIM7 TXNRD1 VDAC2 VDAC3 YAP1

Column: mmc2.xlsx-Sheet1-Pyroptosis
Genes (52): AIM2 BAK1 BAX CASP1 CASP3 CASP4 CASP5 CASP6 CASP8 CASP9 CHMP2A CHMP2B CHMP3 CHMP4A CHMP4B CHMP4C CHMP6 CHMP7 CYCS ELANE GPX4 GSDMA GSDMB GSDMC GSDMD GSDME GZMA GZMB HMGB1 IL18 IL1A IL1B IL6 IRF1 IRF2 NLRC4 NLRP1 NLRP2 NLRP3 NLRP6 NLRP7 NOD1 NOD2 PJVK PLCG1 PRKACA PYCARD SCAF11 TIRAP TNF TP53 TP63

Column: mmc2.xlsx-Sheet1-Necroptosis
Genes (67): ALK APP ATRX AXL BACH2 BCL2 BCL2L11 BNIP3 BRAF CASP8 CD40 CDKN2A CFLAR CYLD DIABLO DNMT1 EGFR FADD FAS FASLG FLT3 GATA3 HAT1 HDAC9 HSP90AA1 HSPA4 ID1 IDH1 IDH2 IPMK ITPK1 KLF9 LEF1 MAP3K7 MAPK8 MLKL MPG MYC MYCN OTULIN PANX1 PLK1 RIGI RIPK1 RIPK3 RNF31 SIRT1 SIRT2 SIRT3 SLC39A7 SPATA2 SQSTM1 STAT3 STUB1 TARDBP TERT TLR3 TNF TNFRSF1A TNFRSF1B TNFRSF21 TNFSF10 TRAF2 TRIM11 TSC1 USP22 ZBP1

Column: mmc2.xlsx-Sheet1-Cuproptosis
Genes (41): APP ATOX1 ATP7A ATP7B BACE1 CCS CDKN2A COMMD1 COX11 COX17 CP DLAT DLD FDX1 GLS LIAS LIPT1 MT1A MT1E MT1F MT1G MT1H MT1M MT1X MT2A MT3 MTF1 PDHA1 PDHB SCO1 SCO2 SLC11A2 SLC31A1 SLC31A2 SOD1 SOD3 STEAP1 STEAP2 STEAP3 STEAP4 XIAP

Column: mmc2.xlsx-Sheet1-Disulfidptosis
Genes (16): ACTB FLNA FLNB GYS1 LRPPRC MYH9 NCKAP1 NDUFA11 NDUFS1 NUBPL OXSM PRDX1 RPN1 SLC3A2 SLC7A11 TLN1
